Paper: PMC3467340
Source: Rummagene, which extracts columns of genes from supplementary tables. Genes are given as human symbols even where the study used another organism, and not in the table's order.

Column: NIHMS379463-supplement-4.xls-Sheet1-Supplementary_Table_3_List_of_exons_with_significantly_different_inclusion_levels_in_cancer_cell_line_cells
Caption: the three cell lines, with a less than 1% false discovery rate (Fig. 3d; **Supplementary Table 3**)
Genes (84): REEP3 THOC5 ADD3 ZFAND6 TLCD1 BMPR2 PLTP MACROH2A1 MDM2 AMOTL2 HYCC1 RPL9 MRPL28 OGT LETM1 PRPF39 ABI1 PDCD4 RPL39L DONSON FLAD1 SLC35F6 RRP8 ALDOA METTL27 GNB4 TRAPPC6A GCAT FASTK SFMBT1 CD47 SMTN VEZT CXADR MIMS1 SLC25A35 CD68 NMT2 THUMPD1 TSACC ELP5 ETFDH DARS2 RMP64 F11R RAD54L LEPROT SLC39A7 LOXL2 HMGCR THTPA NME3 SCP2 GSTT1 NFIB TRA2A WDR20 PTBP1 DNAJC14 SELENOM TUBB6 OIP5 NEDD4L ACOT9 PTK2 SEC31A CLDN7 PPIA SKA3 GLT8D2 C19orf33 ISG20 ZNF518B CCND3 TP53 XPA MMAB CDC20 RGP1 TNFAIP8 CRBN ZWILCH UBA6 LAMB1
